Gene lists read by software from the paper's tables and supplementary files (Rummagene). Names were converted to human gene symbols, whatever the organism studied; row order is not kept.

Genes (10): LAMA1, LAMA2, LAMA3, LAMA4, LAMA5, LAMB1, LAMB2, LAMB3, LAMC1, LAMC2
Column: Supp_Table1.docx-0-Target
Caption: (Ab6586), and fibronectin (Ab23750; Abcam). A detailed overview of immunohistochemistry protocols is provided in **Supplementary Table S1**  Supplemental data

Paper: PMC7757704
